Paper: PMC12460838 (part 2 of 6)
Source: Rummagene, which extracts columns of genes from supplementary tables. Genes are given as human symbols even where the study used another organism, and not in the table's order.

Column: 41467_2025_62419_MOESM14_ESM.xlsx-Supplementary_Data_12-Unnamed_9
Genes (1563): A4GALT, A4GNT, AAGAB, AAK1, ABCA10, ABCA5, ABCA6, ABCA9, ABCB9, ABCG5, ABCG8, ABHD10, ABHD15, ABHD17C, ABHD2, ABI2, ABI3, ACAA1, ACAD10, ACAT2, ACBD4, ACO2, ACOX1, ACP2, ACSL6, ACSM6, ACSS2, ACVR2B, ACYP1, ADAM15, ADAMTS13, ADAMTS7, ADAMTSL2, ADAMTSL4, ADGRV1, ADH1A, ADH1B, ADK, ADORA1, AGAP5, AGBL2, AGBL4, AGO2, AGPAT4, AHCY, AIDA, AK5, AKAP6, ALDH2, ALKBH5, AMBRA1, AMIGO1, AMIGO3, AMT, ANGPTL4, ANGPTL6, ANKRD10, ANKRD13B, ANKRD42, ANKRD9, ANKS1A, ANO2, ANXA11, ANXA4, ANXA7, ANXA9, AOPEP, AP1M2, AP3M1, AP4B1, AP5B1, APEH, APOA1, APOA5, APOB, APOC1, APOC2, APOC4, APOE, AREL1, ARFGAP2, ARHGAP1, ARHGAP10, ARHGAP15, ARHGAP24, ARHGAP26, ARHGAP27, ARHGAP42, ARHGAP9, ARHGEF2, ARHGEF26, ARHGEF7, ARIH2, ARL13B, ARL17A, ARL17B, ARL3, ARL6IP4, ARLN, ARMC8, ARMH3, ARMS2, ARNT, ARNT2, AS3MT, ASAH1, ASH1L, ASIC3, ASIP, ASXL2, ASZ1, ATAD2, ATG13, ATG4D, ATG9B, ATIC, ATP1B1, ATP2B1, ATP5F1B, ATP5MC1, ATP5MK, ATP6V0A1, ATPAF2, ATRIP, ATXN1, ATXN2, ATXN3, ATXN7L2, AXL, B3GNT3, B3GNT8, B4GALNT2, B9D2, BAG2, BAG5, BAZ2A, BCAM, BCAP29, BCAR1, BCAS2, BCAS3, BCKDHA, BCKDK, BCL2L15, BCL3, BCL7C, BECN1, BEND6, BEST3, BGLAP, BLMH, BLTP3A, BLZF1, BMAL1, BMP1, BMPR2, BNIP1, BNIPL, BOLA1, BORCS7, BRAP, BRD8, BRICD5, BROX, BSN, BSND, BTBD16, BTN3A2, BUD13, C12orf43, C19orf38, C1QTNF4, C1R, C1S, C1orf122, C1orf185, C1orf54, C1orf74, C20orf173, C2CD4D, C2orf68, C2orf69, C3orf22, C3orf62, C4BPA, C4BPB, C5, C5orf47, C6orf163, CABIN1, CACFD1, CACNA2D2, CALCOCO2, CALCRL, CALHM2, CALHM3, CAMK1D, CAMK2D, CAMK2G, CAMKK2, CAMKV, CAND2, CAPG, CARD8, CARF, CARM1, CARMIL1, CARS2, CASC3, CASQ2, CASTOR1, CASZ1, CATSPER2, CATSPERB, CAV1, CAV2, CAVIN1, CBR4, CBX5, CCDC134, CCDC141, CCDC157, CCDC158, CCDC181, CCDC62, CCDC71, CCDC90B, CCDC97, CCM2, CCNL1, CCT2, CD28, CDC123, CDC14B, CDC23, CDC25C, CDC27, CDH13, CDHR4, CDK2AP1, CDK3, CDK6, CDKN1A, CDKN2A, CDKN2B, CDKN2C, CDKN2D, CEL, CELF1, CELF3, CELSR2, CELSR3, CEMIP, CEP250, CEP68, CEP70, CEP85L, CERS2, CETP, CFAP100, CFAP119, CFAP161, CFAP206, CFAP43, CFAP58, CFAP70, CFDP1, CFL2, CFTR, CGA, CGGBP1, CHADL, CHCHD1, CHD3, CHMP3, CHRM4, CHRNA3, CHRNA5, CHRNB4, CHST13, CHST6, CKAP5, CKB, CKM, CKMT1A, CKS1B, CLK2, CLP1, CLSTN3, CLUH, CMTM5, CMTR2, CNNM2, CNRIP1, CNTNAP1, CNTRL, COG5, COL17A1, COL4A1, COL4A2, COL7A1, COPS3, COPZ1, COPZ2, CORO6, CPEB4, CPNE1, CPNE5, CPSF7, CREB3L1, CREB5, CREBRF, CRHR1, CRIM1, CRLF1, CRLF3, CRTC1, CSE1L, CSF3, CSTPP1, CTAGE1, CTDSPL, CTF1, CTNNA1, CTPS1, CTRB1, CTRB2, CTSA, CTSB, CTSH, CTSK, CTSS, CTSW, CUEDC2, CUL7, CUX2, CXCL12, CYB561D2, CYB5D1, CYB5R3, CYP17A1, CYP20A1, CYP27C1, CYP2A6, CYP2D6, CYP46A1, CYP4F12, CYP4V2, CYTH1, DAB2IP, DAG1, DAGLB, DALRD3, DAP3, DCAF4, DCAKD, DCHS2, DCLRE1B, DCST1, DCST2, DDB2, DDX31, DDX56, DEK, DEMA1, DENND5A, DENR, DESI1, DGKB, DGKI, DGKZ, DHFR2, DHODH, DHX30, DHX36, DHX38, DHX58, DLEC1, DLG2, DLST, DMAC2, DMPK, DMRTA2, DMTN, DMWD, DNAH2, DNAJB4, DNAJC1, DNAJC9, DNM2, DNTTIP1, DOCK3, DOCK6, DOK2, DPAGT1, DPF3, DPH1, DPT, DPY19L1, DPYD, DRAP1, DRC3, DRG2, DST, DUS4L, DYDC2, DYNLRB1, E4F1, ECD, EDEM2, EDNRA, EFCAB13, EFCAB5, EFHD1, EFNA3, EFNA4, EGR1, EHBP1L1, EIF2B2, EIF5, EIF6, ELAPOR1, ELL, ELOVL3, ELP3, EML1, EML2, ENPEP, ENSA, ENTREP3, EPB41L1, EPHA10, EPHA3, EPS15, EPS8L1, ERBB2, ERBB4, ERCC2, ERCC3, ERGIC3, ERICH4, ERP29, ESR2, ESYT3, ETF1, ETV7, EXOSC5, F10, F11, F2, F5, F7, FAAP20, FABP2, FADS1, FADS2, FADS3, FAF1, FAH, FAIM, FAM117B, FAM13B, FAM149A, FAM149B1, FAM171B, FAM177B, FAM180B, FAM184A, FAM220A, FAM43A, FAM47E, FAM53C, FAM89B, FANCC, FASTKD4, FBF1, FBLN5, FBN2, FBXL15, FBXL19, FBXL20, FBXO32, FBXO46, FCF1, FCHO1, FDFT1, FDPS, FDX2, FEN1, FER, FES, FEZ2, FGA, FGB, FGD5, FGD6, FGF17, FGF21, FGF5, FGG, FGL1, FHL3, FHL5, FIP1L1, FIRRM, FKBP10, FKBP5, FKBP7, FLAD1, FLT1, FMO3, FN1, FNBP4, FNDC3A, FNDC3B, FOLH1, FOXA3, FOXC1, FOXO6, FOXRED1, FRMD4B, FRMD5, FRS2, FTCDNL1, FTO, FUBP1, FURIN, FUS, FUT1, FUT2, GABPB2, GALK1, GALNT4, GATA6, GATAD1, GATC, GBA1, GBF1, GBGT1, GDF5, GFI1B, GFOD1, GFRA3, GGCX, GGT5, GGT7, GHDC, GID4, GIGYF2, GIP, GIPC2, GIPR, GIT1, GJA1, GJA8, GJB7, GLMP, GMCL1, GMDS, GMPPB, GNB4, GNGT2, GNMT, GOLPH3L, GON4L, GORAB, GOSR1, GOSR2, GP6, GPHRB, GPN3, GPR149, GPR17, GPR22, GPR63, GPR84, GPX1, GRB2, GRB7, GRK5, GSDMA, GSDMB, GSS, GSTM1, GSTM3, GSTM4, GSTO1, GSTO2, GTF2IRD2, GTF2IRD2B, GUCY1A1, GUCY1B1, GYPC, H1-6, H2AC6, H2AX, H2BC4, H3-3B, H4C3, HABP4, HAND2, HAPLN3, HARBI1, HAUS8, HBP1, HCAR1, HCN3, HCN4, HDAC9, HDGFL1, HECTD4, HERPUD1, HFE, HHAT, HHIPL1, HHIPL2, HIC1, HIP1, HIP1R, HK1, HMBS, HMGN4, HNF1A, HNRNPA0, HNRNPA1, HNRNPM, HNRNPUL1, HORMAD1, HOXB2, HOXB3, HOXC4, HP, HPR, HR, HSD17B12, HSD17B6, HSD3B7, HSF2, HSF5, HSPA4, HSPG2, HTRA1, HVCN1, HYAL1, HYAL3, HYKK, HYOU1, ICA1L, IFI27L2, IGF1R, IGF2BP1, IGF2R, IHO1, IKZF3, IL16, IL20RB, IL6R, ILF3, ILRUN, IMMT, IMPDH2, INA, ING1, INKA1, INPP5B, INTS10, IP6K1, IP6K2, IPO9, IREB2, IRF1, IRF6, IRS1, ISOC1, ITCH, ITGAX, ITGB3, ITGB5, ITIH3, ITIH4, IWS1, IZUMO1, JCAD, JMJD1C, KALRN, KANK2, KANSL1, KAT2A, KAT5, KAT8, KBTBD4, KCND3, KCNE2, KCNH2, KCNH4, KCNJ13, KCNJ5, KCNK3, KCNK5, KCNK7, KCNN2, KCNN3, KDELR2, KDM1B, KDM3A, KDM3B, KDM6B, KEAP1, KHK, KIAA2012, KIF20A, KIF3C, KIFAP3, KIRREL3, KL, KLC1, KLF2, KLHDC8B, KLHL26, KLHL3, KLK13, KLKB1, KMT5A, KNG1, KPNA2, KPNB1, KRI1, KRIT1, L3MBTL2, LAMB2, LCMT2, LDAH, LDLR, LENEP, LGI3, LHX3, LIMS2, LINGO4, LIPA, LLGL1, LMOD1, LNX1, LOX, LOXL4, LPA, LPIN3, LPL, LRAT, LRIG1, LRMDA, LRP4, LRRC10, LRRC37A, LRRC37A2, LRRC3C, LRRC55, LTBP2, LYSMD3, LYZ, MAD1L1, MAD2L1, MADD, MAGI3, MAIP1, MAMSTR, MAN2A2, MANEAL, MAP1A, MAP1LC3A, MAP1S, MAP3K11, MAP3K2, MAP3K4, MAPDA, MAPK13, MAPKAPK5, MAPT, MARCHF2, MARK3, MARK4, MAS1, MAT2A, MCF2L, MCL1, MDK, MED22, MED24, MED9, MEI1, MEIOSIN, METTL16, METTL18, MEX3C, MFGE8, MFN1, MIA3, MIEF2, MIEN1, MIGA1, MKRN2, MKRN2OS, MLH3, MLLT10, MLST8, MLX, MMP13, MMP24, MON1A, MORF4L1, MORN1, MORN3, MPHOSPH9, MPO, MRAS, MROH9, MRPL18, MRPL35, MRPL38, MRPL9, MRPS16, MRPS25, MRPS6, MSL2, MSRA, MSRB1, MSS51, MST1, MST1R, MSTO1, MTAP, MTCH2, MTF1, MTHFD1, MTMR11, MTMR4, MTRFR, MTUS1, MUC1, MUC13, MXD1, MYBPC3, MYBPHL, MYD88, MYH6, MYH7, MYH7B, MYL2, MYMK, MYO15A, MYO18B, MYO1F, MYO7B, MYO9B, MYOC, MYOCD, MYOG, MYOT, MYOZ1, MYOZ2, MYRF, MYRFL, N4BP2L1, N4BP2L2, NAA25, NAA38, NAA80, NACA, NAGA, NAGLU, NAT2, NAV1, NAV2, NAXD, NBEAL1, NCF1, NCK1, NCKIPSD, NCOA6, NDST2, NDUFA12, NDUFA6, NDUFAF3, NDUFB10, NDUFS3, NEBL, NECTIN2, NEK9, NEMP1, NEURL1, NEURL2, NEXN, NFE2, NFKB2, NFS1, NGEF, NHERF4, NICN1, NKPD1, NKX2-5, NLRP2, NME5, NME7, NME9, NOA1, NOC3L, NOL7, NOP58, NOS3, NPC1, NPEPPS, NPM2, NR1H3, NR2C1, NR2F6, NR3C1, NRBF2, NSF, NSG2, NSRP1, NSUN3, NT5C2, NT5DC2, NT5DC3, NTAQ1, NTMT2, NTN5, NUDT13, NUDT5, NUP160, OASL, OAZ3, OBP2B, ODAD3, OGFOD2, OLFML3, OR10A7, OR10AG1, OR2W3, OR4A15, OR4A16, OR4A47, OR4B1, OR4C11, OR4C15, OR4C5, OR4C6, OR4P4, OR4S1, OR4S2, OR4X2, OR5AP2, OR5AR1, OR5AS1, OR5D14, OR5D16, OR5D18, OR5F1, OR5I1, OR5J2, OR5L2, OR5M1, OR5M10, OR5M11, OR5M3, OR5M8, OR5M9, OR5T1, OR5T2, OR5T3, OR5W2, OR6C1, OR6C6, OR6C74, OR8H1, OR8H2, OR8H3, OR8I2, OR8J1, OR8J3, OR8K1, OR8K5, OR8U1, OR9G1, OR9G4, OR9K2, ORAI3, ORC3, ORMDL3, OSBPL9, OSM, OSR1, OVCA2, OVOL1, OXSR1, P2RX3, P2RX4, P4HA1, P4HA2, P4HTM, PACSIN3, PAFAH1B1, PALLD, PAQR6, PARP12, PBXIP1, PCCB, PCGF6, PCIF1, PCM1, PCNX3, PCSK9, PCYOX1, PDCD11, PDE4B, PDE5A, PDGFD, PDIA3, PDLIM4, PDS5B, PEMT, PEX26, PEX6, PFKFB4, PGA5, PGAP3, PGF, PGP, PHACTR1, PHB1, PHETA1, PHF19, PHF20, PHLDB2, PHLPP2, PHOSPHO1, PHTF1, PHYHIP, PID1, PIGU, PIK3CB, PITPNM2, PITX2, PITX3, PJVK, PKD2L2, PKIB, PKLR, PKP2, PLAU, PLCE1, PLCG1, PLCG2, PLCXD2, PLEK, PLEKHA1, PLEKHA3, PLEKHG3, PLEKHM1, PLG, PLGLB1, PLN, PLPP3, PLRG1, PLTP, PMF1, PMFBP1, PMM1, PMVK, PNLDC1, PNMT, PNPLA3, POC1B, POFUT4, POLR1A, POLR2B, POLR3G, POLR3H, POP5, PPFIA4, PPIP5K1, PPM1E, PPP1R1B, PPP1R36, PPP1R37, PPP1R3B, PPP2R3A, PPP2R3C, PPP3CB, PRAM1, PRDM16, PREX1, PRIM1, PRKAR2A, PRKAR2B, PRKCSH, PRKCZ, PRKRA, PROC, PROCR, PRORP, PROS1, PROX2, PRRX1, PRSS53, PRUNE1, PSD, PSEN1, PSMA4, PSMC3, PSRC1, PTGES3, PTK2, PTK7, PTPMT1, PTPN11, PTPN22, PTPRJ, PUS10, PYGO2, PYROXD2, QARS1, QPCTL, QRICH1, QSOX2, QTRT1, R3HCC1L, R3HDM2, RAB11B, RAB1A, RAB23, RAB3IL1, RAB3IP, RAB44, RAB5C, RAC1, RAD51C, RAI1, RALGDS, RANGAP1, RAPH1, RAPSN, RASGEF1B, RASIP1, RASSF1, RBM39, RBM5, RBM6, RBMS2, RCOR1, RDH13, REEP1, REEP2, REEP3, REEP4, RELA, REST, RETSAT, REX1BD, REXO4, RFT1, RFX5, RGL3, RHOA, RIIAD1, RILPL2, RIOK3, RIT1, RMC1, RMND5A, RNASEH2C, RNF103, RNF11, RNF123, RNF144B, RNF151, RNF181, RNF215, RNF26, RNF40, RNF43, ROMO1, RORC, RPEL1, RPH3A, RPL36AL, RPL3L, RPL6, RPL7A, RPRML, RPS2, RPS6KL1, RSBN1, RSPH6A, RTN4RL1, S1PR5, SACK1C, SAMM50, SANBR, SARS1, SATB2, SAYSD1, SBF2, SBNO1, SCAMP3, SCAND1, SCARA5, SCARB1, SCGN, SCMH1, SCN10A, SCN5A, SCUBE1, SCUBE2, SCYL3, SEC24C, SEC24D, SEC61A2, SELE, SELENBP1, SELENOI, SELL, SELP, SEMA3F, SEMA4A, SEMA5A, SEMA6C, SEMA6D, SEPTIN4, SERHL2, SERINC1, SERPINA1, SERPINH1, SERTAD4, SETD1A, SETDB1, SF3A3, SF3B2, SF3B4, SFMBT1, SFR1, SFTPB, SFTPC, SFXN2, SGK1, SGSM2, SH2B3, SH3PXD2A, SH3RF1, SHC1, SHISA4, SHISA8, SHROOM1, SHROOM3, SIDT2, SIPA1, SIX5, SKA2, SKAP1, SKI, SKIDA1, SLC17A3, SLC19A2, SLC1A4, SLC22A1, SLC22A2, SLC22A3, SLC22A4, SLC22A5, SLC25A26, SLC25A44, SLC26A4, SLC26A6, SLC27A6, SLC2A12, SLC2A6, SLC35A1, SLC35D2, SLC35D4, SLC35F1, SLC35F6, SLC35G2, SLC37A4, SLC39A13, SLC44A2, SLC5A3, SLC68A1, SLC6A4, SLC71A2, SLFNL1, SLIT3, SLK, SMAD3, SMAD7, SMARCA4, SMDT1, SMG5, SMG6, SMIM8, SMUG1, SNF8, SNORC, SNRNP27, SNRNP35, SNRPC, SNRPD2, SNU13, SNX21, SNX27, SNX32, SOD2, SORT1, SPATA25, SPATS2L, SPC24, SPI1, SPOCK1, SPPL2C, SPPL3, SPSB2, SPTSSA, SREBF1, SREBF2, SRFBP1, SRR, SSH2, SSPN, SSR3, SSRP1, ST3GAL4, ST8SIA4, STAB2, STAC2, STAG1, STARD3, STAT3, STAT5A, STAT5B, STBD1, STH, STKLD1, STN1, STRC, STX19, STX1B, STX4, STXBP5, SULT2B1, SUPT4H1, SURF1, SURF2, SURF4, SURF6, SUSD2, SV2A, SWAP70, SYMPK, SYNE2, SYNPO2L, SYPL2, SYT11, SYT14, TACR2, TAF1A, TAF5, TAFA2, TAGLN, TAGLN3, TARS2, TBC1D12, TBC1D32, TBC1D7, TBKBP1, TBL3, TBX20, TBX5, TBXAS1, TC2N, TCAP, TCF21, TCTA, TDRD10, TDRD15, TDRKH, TEAD3, TEF, TEN1, TES, TEX14, TEX2, TFPI, TGFB1, TGFB2, THAP5, THBS3, THOC5, THRB, TIMM17A, TIMM29, TIPARP, TLR2, TLR3, TMED1, TMED10, TMED4, TMEM106B, TMEM116, TMEM150A, TMEM170A, TMEM183A, TMEM258, TMEM40, TMEM41B, TMEM59, TMEM59L, TMEM79, TMEM88, TMEM91, TMEM9B, TNFRSF13C, TNS1, TOM1L2, TOMM40, TOP1, TP53BP1, TP53I13, TP53INP2, TPBG, TPMT, TRAF1, TRAF3IP3, TRAFD1, TRAIP, TREX1, TRIM22, TRIM36, TRIM37, TRIM38, TRIM47, TRIM48, TRIM49B, TRIM5, TRIM51, TRIM58, TRIM64C, TRIM65, TRIM73, TRMT61A, TRPC4AP, TSC2, TSEN2, TSPAN14, TSPAN15, TSPOAP1, TSR1, TTC39A, TTLL6, TTN, TUBA8, TUBG2, TUBGCP4, TUFT1, TULP1, TVP23B, TWIST1, TXNDC12, TXNL4B, TYW5, UBA52, UBA7, UBE2Z, UFL1, UGGT1, UMPS, UNC119B, UNC13D, UNK, UQCC1, UROC1, USP15, USP19, USP24, USP34, USP36, USP39, USP4, USP53, USP54, UST, UTP11, VAMP5, VAMP8, VANGL1, VCL, VEGFA, VEPH1, VEZT, VKORC1, VPS11, VPS37B, VWF, WBP1L, WBP2, WBP2NL, WDR12, WDR5, WDR59, WDR6, WFDC10B, WFDC3, WIPF1, WNT2, WNT3, WNT8A, WNT9B, WT1, WTAP, XCL1, XCL2, XPO1, XPO7, XRCC6, XXYLT1, YEATS4, YIPF2, YLPM1, YRDC, YY1AP1, ZBTB7B, ZBTB7C, ZC2HC1C, ZC3HC1, ZCCHC10, ZEB2, ZFHX3, ZFP1, ZFPM1, ZFPM2, ZHX3, ZNF19, ZNF292, ZNF322, ZNF335, ZNF367, ZNF408, ZNF410, ZNF414, ZNF451, ZNF469, ZNF513, ZNF598, ZNF629, ZNF639, ZNF646, ZNF652, ZNF653, ZNF668, ZNF768, ZNF827, ZNF831, ZPBP2, ZPR1, ZSWIM8, ZXDC

Column: 41467_2025_62419_MOESM15_ESM.xlsx-Supplementary_Data_13-Unnamed_1
Genes (1804): A4GALT, A4GNT, AAGAB, AAK1, AAMDC, ABCA10, ABCA5, ABCA6, ABCA9, ABCB9, ABCG5, ABCG8, ABHD10, ABHD15, ABHD17C, ABHD2, ABI2, ABI3, ACAA1, ACAD10, ACAP1, ACAT2, ACBD4, ACOT1, ACOT2, ACOX1, ACP2, ACSL6, ACSM6, ACSS2, ACTR10, ACTR1A, ACVR2A, ACVR2B, ACYP1, ADAM15, ADAMTS13, ADAMTS7, ADAMTSL2, ADAMTSL4, ADK, ADORA1, ADORA2A, AGAP5, AGBL2, AGBL4, AGO2, AGPAT4, AHCY, AIDA, AKAP6, AKIRIN2, AKT3, ALDH1A2, ALDH2, ALKBH5, ALS2CL, AMBRA1, AMIGO1, AMIGO3, AMPD2, AMT, ANGPTL4, ANGPTL6, ANGPTL7, ANKDD1B, ANKRD10, ANKRD13B, ANKRD44, ANKRD55, ANKS1A, ANO2, ANXA11, ANXA4, ANXA7, ANXA9, AOC3, AOPEP, AP1M2, AP3M1, AP4B1, AP5B1, APEH, APH1A, APOA1, APOA5, APOB, APOBEC3A, APOC1, APOC2, APOC4, APOE, AQP11, AREL1, ARFGAP2, ARHGAP1, ARHGAP10, ARHGAP15, ARHGAP24, ARHGAP26, ARHGAP27, ARHGAP42, ARHGAP9, ARHGEF12, ARHGEF2, ARHGEF26, ARHGEF7, ARID1A, ARID4A, ARIH2, ARL13B, ARL17A, ARL17B, ARL3, ARL6IP4, ARLN, ARMC8, ARMH3, ARMH4, ARMS2, ARNT, ARNT2, ARSG, ARVCF, AS3MT, ASAH1, ASH1L, ASIC3, ASIP, ASXL2, ASZ1, ATAD2, ATG13, ATG4D, ATIC, ATOH8, ATP1B1, ATP2B1, ATP5F1B, ATP5MC1, ATP5MK, ATP6V0A1, ATP6V0A2, ATPAF2, ATRIP, ATXN1, ATXN2, ATXN3, ATXN7L2, AXL, B3GNT3, B3GNT8, B4GALNT2, B9D2, BAG2, BAG3, BAG5, BAZ2A, BBS4, BCAM, BCAP29, BCAR1, BCAS2, BCAS3, BCKDHA, BCKDK, BCL2L15, BCL3, BCL7C, BDH2, BECN1, BEND6, BEST3, BFSP1, BGLAP, BLMH, BLTP3A, BLZF1, BMAL1, BMP1, BMPR2, BNIP1, BNIPL, BOLA1, BOLL, BORCS7, BRAP, BRD8, BRICD5, BROX, BSN, BSND, BTBD16, BTN3A2, BUD13, C12orf43, C19orf38, C1QTNF4, C1R, C1S, C1orf122, C1orf185, C1orf54, C1orf74, C20orf173, C2CD4D, C2orf68, C2orf69, C3orf22, C3orf62, C4BPA, C4BPB, C5, C5orf47, C6orf163, CA14, CABIN1, CACFD1, CACNA2D2, CALCOCO2, CALHM1, CALHM2, CALHM3, CALU, CAMK1D, CAMK2D, CAMK2G, CAMKK2, CAMKV, CAMSAP2, CAND2, CAPG, CARD8, CARF, CARM1, CARMIL1, CASC3, CASQ2, CASTOR1, CASZ1, CATSPER2, CATSPERB, CAV1, CAV2, CAVIN1, CBLC, CBR4, CBX5, CCDC12, CCDC141, CCDC157, CCDC158, CCDC181, CCDC188, CCDC62, CCDC71, CCDC71L, CCDC85C, CCDC92, CCDC97, CCM2, CCNL1, CCR10, CCRL2, CCT2, CD28, CD93, CDC123, CDC14B, CDC23, CDC25C, CDC27, CDC42, CDC42SE1, CDH13, CDHR4, CDK2AP1, CDK3, CDK6, CDKN1A, CDKN2A, CDKN2B, CDKN2C, CDKN2D, CEL, CELA3B, CELF1, CELF3, CELSR2, CELSR3, CEMIP, CENPE, CENPQ, CENPW, CEP250, CEP295NL, CEP68, CEP70, CEP85L, CERS2, CERT1, CETP, CFAP119, CFAP161, CFAP206, CFAP43, CFAP58, CFAP70, CFDP1, CFL2, CFTR, CGA, CGN, CHCHD1, CHD3, CHMP3, CHMP4B, CHRM4, CHRNA3, CHRNA5, CHRNB1, CHRNB2, CHRNB4, CHST13, CHST6, CIART, CIRSR, CISD2, CKAP5, CKB, CKM, CKMT1A, CKS1B, CLK2, CLNS1A, CLP1, CLSTN3, CLUH, CMIP, CMTM5, CNBD2, CNNM2, CNRIP1, CNTNAP1, CNTRL, CNTROB, COASY, COG5, COL17A1, COL4A1, COL4A2, COL7A1, COMT, COMTD1, COPS3, COPS4, COPZ1, COPZ2, COQ10B, CORO6, CPAMD8, CPEB4, CPLX4, CPNE1, CPNE5, CPS1, CPSF7, CREB3L1, CREB5, CREBRF, CRHR1, CRIM1, CRK, CRLF1, CRLF3, CRTC1, CSE1L, CSF3, CSTPP1, CTAGE1, CTDSPL, CTF1, CTNNA1, CTNNA3, CTPS1, CTRB1, CTRB2, CTSA, CTSB, CTSH, CTSK, CTSS, CTSW, CTTNBP2, CUEDC2, CUL4A, CUL7, CUX2, CUZD1, CXCL12, CYB561D2, CYB5D1, CYB5R3, CYP17A1, CYP20A1, CYP27C1, CYP2A6, CYP2C8, CYP46A1, CYP4V2, CYTH1, DAB2IP, DAG1, DAGLB, DALRD3, DAP3, DCAF4, DCAKD, DCBLD1, DCHS2, DCLRE1B, DCPS, DCST1, DCST2, DDB2, DDX31, DDX56, DDX59, DEK, DEMA1, DENND5A, DENR, DGKB, DGKZ, DHFR2, DHODH, DHX30, DHX36, DHX38, DHX58, DLEC1, DLST, DMAC2, DMPK, DMRTA2, DMTN, DMWD, DNAH10, DNAH2, DNAJC1, DNAJC12, DNAJC9, DNM2, DNTTIP1, DOCK3, DOCK5, DOCK6, DOCK9, DOK2, DPAGT1, DPCD, DPF3, DPH1, DPM3, DPT, DPY19L1, DRAP1, DRC3, DRG2, DST, DSTN, DUS4L, DUSP13B, DUSP29, DYDC2, DYNLRB1, E4F1, ECD, ECM1, EDEM2, EDNRA, EFCAB13, EFCAB5, EFEMP1, EFEMP2, EFHD1, EFNA1, EFNA3, EFNA4, EFNA5, EGR1, EHBP1L1, EIF2B2, EIF2S2, EIF5, EIF6, ELAPOR1, ELL, ELOVL3, ELP3, EML1, EML2, ENPEP, ENSA, ENTREP3, EPB41L1, EPHA10, EPHA3, EPS15, EPS8L1, ERAP1, ERAP2, ERBB2, ERBB4, ERCC2, ERCC3, ERGIC3, ERI1, ERICH4, ERP29, ESR2, ESYT3, ETF1, EXOSC10, EXOSC5, F10, F11, F2, F2RL3, F5, F7, FAAP20, FABP2, FADS1, FADS2, FADS3, FAF1, FAH, FAIM, FAM117B, FAM133B, FAM13B, FAM149A, FAM149B1, FAM177B, FAM180B, FAM184A, FAM20A, FAM220A, FAM43A, FAM47E, FAM53C, FAM89B, FANCC, FASTKD4, FAT1, FBF1, FBLN5, FBN2, FBRSL1, FBXL15, FBXL19, FBXL20, FBXL22, FBXO32, FBXO46, FCF1, FCHO1, FDFT1, FDPS, FDX1, FDX2, FEN1, FER, FES, FEZ2, FGA, FGB, FGD5, FGD6, FGF11, FGF17, FGF21, FGF5, FGG, FGL1, FHL3, FHL5, FIBP, FIGN, FIP1L1, FIRRM, FKBP10, FKBP5, FKBP7, FLAD1, FLNC, FLT1, FMO3, FN1, FNBP4, FNDC3B, FOLH1, FOXA3, FOXC1, FOXF2, FOXO6, FOXP2, FOXQ1, FOXRED1, FRMD4B, FRMD5, FRS2, FTCDNL1, FTO, FURIN, FUS, FUT1, FUT2, FXR2, G6PC1, GABPB2, GALK1, GALNT4, GANAB, GATA6, GATAD1, GATC, GBA1, GBF1, GBGT1, GCNT4, GDF5, GDPGP1, GEM, GFI1B, GFOD1, GFRA3, GGCX, GGT5, GGT7, GID4, GIGYF2, GIP, GIPR, GIT1, GJA1, GJA8, GJB7, GLMP, GLYATL3, GMCL1, GMDS, GMPPB, GNAI3, GNAT2, GNB4, GNGT2, GNMT, GOLM2, GOLPH3L, GON4L, GOPC, GORAB, GOSR1, GOSR2, GP6, GPHRB, GPN3, GPR149, GPR155, GPR17, GPR22, GPR63, GPR84, GPX1, GRB2, GRB7, GRK5, GSDMA, GSDMB, GSS, GSTM1, GSTM3, GSTM4, GSTM5, GSTO1, GSTO2, GTF2IRD2, GTF2IRD2B, GUCY1A1, GUCY1B1, GUCY2D, GYPC, H1-6, H2AC6, H2AX, H2BC4, H3-3B, H4C3, HABP4, HAND2, HAPLN3, HARBI1, HAUS8, HBP1, HCAR1, HCN3, HCN4, HDAC9, HDGFL1, HEATR4, HECTD4, HERC1, HERC4, HERPUD1, HFE, HHAT, HHIPL1, HHIPL2, HIC1, HIP1, HIP1R, HK1, HMBS, HMGCR, HMGN2, HNF1A, HNRNPA0, HNRNPA1, HNRNPM, HNRNPUL1, HORMAD1, HOXB2, HOXB3, HOXC4, HP, HPR, HPS6, HR, HSD17B1, HSD17B6, HSD3B7, HSF2, HSF5, HSPA4, HSPD1, HSPE1, HSPG2, HTRA1, HVCN1, HYAL1, HYAL3, HYKK, HYOU1, ICA1L, IFI27L2, IGF1R, IGF2BP1, IGF2R, IHO1, IKZF3, IL16, IL20RB, IL25, IL6R, ILF3, ILRUN, IMMT, IMPDH2, INA, INCENP, INKA1, INPP5B, INTS10, INTS4, IP6K1, IP6K2, IPO9, IREB2, IRF1, IRF6, IRS1, ISOC1, ITCH, ITGA1, ITGAX, ITGB3, ITGB5, ITIH3, ITIH4, IWS1, IZUMO1, JAZF1, JCAD, JMJD1C, KALRN, KANK2, KANSL1, KAT2A, KAT5, KAT8, KBTBD4, KCND3, KCNE2, KCNH2, KCNH4, KCNIP2, KCNJ13, KCNJ5, KCNK5, KCNK7, KCNN2, KCNN3, KDELR2, KDF1, KDM1B, KDM3A, KDM3B, KDM6B, KEAP1, KIAA0040, KIAA0586, KIAA1586, KIAA2012, KIF14, KIF20A, KIF3C, KIFAP3, KIRREL3, KL, KLC1, KLC4, KLHDC10, KLHDC8B, KLHL26, KLHL3, KLHL38, KLKB1, KMT5A, KNG1, KPNA2, KPNB1, KRI1, KRIT1, LAMB2, LCMT2, LDAH, LDLR, LENEP, LGI3, LHX3, LIMS2, LIN54, LINGO4, LIPA, LIPC, LLGL1, LMAN1, LMOD1, LNPEP, LNX1, LOX, LOXL4, LPA, LPIN3, LPL, LRAT, LRIG1, LRMDA, LRP4, LRRC10, LRRC37A, LRRC37A2, LRRC3C, LRRC55, LTAP1, LTBP2, LYSMD1, LYZ, MAD1L1, MAD2L1, MADD, MAGI3, MAIP1, MAMSTR, MAN1A2, MAN2A2, MANBA, MANEAL, MAP1A, MAP1LC3A, MAP1S, MAP3K11, MAP3K2, MAP3K4, MAP3K6, MAPDA, MAPK13, MAPKAPK5, MAPT, MARCHF2, MARK3, MARK4, MARS2, MAS1, MASP2, MAT2A, MBD5, MCF2L, MCL1, MDFIC, MDK, MED22, MED24, MED9, MEIOSIN, METTL16, METTL18, MEX3C, MFGE8, MFN1, MGAT3, MIA3, MIEF2, MIEN1, MINDY1, MKRN2, MKRN2OS, MLH3, MLLT10, MLLT11, MLST8, MLX, MMP13, MMP24, MMP3, MMUT, MOB4, MON1A, MORF4L1, MORN1, MORN3, MPDU1, MPHOSPH9, MPO, MPV17L, MRAS, MROH7, MROH9, MRPL18, MRPL35, MRPL38, MRPL9, MRPS16, MRPS25, MRPS6, MSL1, MSL2, MSRB1, MSS51, MST1, MST1R, MSTO1, MTAP, MTCH2, MTF1, MTHFD1, MTMR11, MTMR4, MTOR, MTRFR, MTUS1, MUC1, MUC13, MXD1, MYBPC3, MYBPHL, MYD88, MYH11, MYH6, MYH7, MYH7B, MYL2, MYMK, MYO15A, MYO18B, MYO1F, MYO7B, MYO9B, MYOC, MYOCD, MYOG, MYOT, MYOZ1, MYOZ2, MYPN, MYRF, MYRFL, N4BP2L1, N4BP2L2, NAA25, NAA38, NAA80, NACA, NAGLU, NAT2, NAV1, NAV2, NBEAL1, NCF1, NCK1, NCKIPSD, NCOA6, NDST2, NDUFA12, NDUFAF3, NDUFB10, NDUFS3, NEBL, NECTIN2, NEK9, NEMP1, NEO1, NEURL1, NEURL2, NFE2, NFKB2, NFS1, NGEF, NGF, NHERF4, NICN1, NKPD1, NKX2-5, NLRP2, NME5, NME7, NME9, NOA1, NOC3L, NOL7, NOLC1, NOP58, NOS3, NPC1, NPEPPS, NPM2, NPM3, NPR3, NR1H3, NR2C1, NR2F6, NR3C1, NR3C2, NRBF2, NSF, NSG2, NSRP1, NSUN3, NT5C2, NT5DC2, NT5DC3, NTAQ1, NTMT2, NTN5, NUCKS1, NUDC, NUDT13, NUDT5, NUMB, NUP160, NUS1, NXT1, OASL, OAZ3, OBP2B, ODAD3, OGA, OGFOD2, OLFML3, OPN1SW, OR10AG1, OR2W3, OR4A15, OR4A16, OR4A47, OR4B1, OR4C11, OR4C15, OR4C3, OR4C5, OR4C6, OR4P4, OR4S1, OR4S2, OR4X1, OR4X2, OR5AK2, OR5AP2, OR5AR1, OR5AS1, OR5D14, OR5D16, OR5D18, OR5F1, OR5I1, OR5J2, OR5L2, OR5M1, OR5M10, OR5M11, OR5M3, OR5M8, OR5M9, OR5T1, OR5T2, OR5T3, OR5W2, OR8H1, OR8H2, OR8H3, OR8I2, OR8J1, OR8J3, OR8K1, OR8K5, OR8U1, OR9G1, OR9G4, ORAI3, ORC3, ORC4, ORMDL3, OSBPL9, OSGIN1, OSM, OSR1, OVOL1, OXSR1, P2RX3, P2RX4, P4HA1, P4HA2, P4HTM, PACSIN3, PAFAH1B1, PALLD, PAPLN, PAQR6, PBXIP1, PCCB, PCGF6, PCID2, PCIF1, PCM1, PCNX3, PCSK9, PCYOX1, PDCD11, PDE5A, PDGFD, PDIA3, PDLIM4, PDS5B, PEMT, PEX26, PEX6, PFKFB4, PGA5, PGAP3, PGF, PGP, PHACTR1, PHB1, PHETA1, PHF19, PHF20, PHLDB2, PHOSPHO1, PHTF1, PHYHIP, PID1, PIGU, PIGV, PIK3CB, PITPNM2, PITX2, PITX3, PJVK, PKD2L2, PKIB, PKLR, PKP2, PLAC8, PLAU, PLCE1, PLCG1, PLCG2, PLCL1, PLCXD2, PLEK, PLEKHA1, PLEKHA3, PLEKHG1, PLEKHG3, PLEKHH3, PLEKHM1, PLG, PLGLB1, PLN, PLPP3, PLRG1, PLTP, PM20D1, PMF1, PMFBP1, PMVK, PNLDC1, PNMT, PNPLA3, POC1B, POC5, POFUT4, POLK, POLR1A, POLR2A, POLR2B, POP5, PPFIA4, PPIP5K1, PPM1E, PPP1R1B, PPP1R36, PPP1R37, PPP2R3A, PPP2R3C, PPP2R5D, PPP3CB, PPP3R1, PPP4R4, PRAM1, PRDM16, PREX1, PRIM1, PRKAR1A, PRKAR2A, PRKAR2B, PRKCE, PRKCSH, PRKCZ, PRKRA, PROC, PROCR, PRORP, PROS1, PROX2, PROZ, PRPF3, PRRX1, PRSS53, PRUNE1, PSD, PSEN1, PSMA3, PSMA4, PSMA5, PSMC3, PSMC3IP, PSMD4, PSRC1, PTCD3, PTGES3, PTGR2, PTH1R, PTK2, PTK7, PTPMT1, PTPN11, PTPN22, PTPRJ, PTPRR, PUS10, PYGO2, PYROXD2, QARS1, QPCTL, QRICH1, QSOX2, QTRT1, R3HCC1L, R3HDM2, RAB11B, RAB1A, RAB23, RAB29, RAB3IL1, RAB3IP, RAB44, RAB5C, RAC1, RAD51C, RAI1, RALGDS, RALY, RAPH1, RAPSN, RARS2, RASGEF1B, RASIP1, RASSF1, RAX, RBM12, RBM20, RBM25, RBM39, RBM5, RBM6, RBMS2, RDH13, RDX, REEP1, REEP2, REEP3, REEP4, RELA, REST, RETREG3, RETSAT, REX1BD, REXO4, RFT1, RFTN2, RFX5, RGL3, RHOA, RIIAD1, RILPL2, RIOK3, RIT1, RMC1, RMND5A, RNASEH2C, RNF103, RNF11, RNF123, RNF144B, RNF151, RNF181, RNF215, RNF26, RNF40, RNF43, ROMO1, RORC, RPH3A, RPL3L, RPL6, RPL7A, RPRD2, RPRML, RPS2, RPS6KL1, RRBP1, RSBN1, RSF1, RSPH6A, RTN4RL1, S1PR5, SACK1A, SACK1C, SAMD8, SAMM50, SANBR, SAP130, SARS1, SAT2, SATB2, SAYSD1, SBF2, SBNO1, SCAMP3, SCAND1, SCAP, SCARA5, SCARB1, SCGN, SCMH1, SCN10A, SCN5A, SCUBE1, SCUBE2, SCYL3, SEC24C, SEC24D, SEC31A, SEC61A2, SELE, SELENBP1, SELENOI, SELL, SELP, SEMA3F, SEMA4A, SEMA5A, SEMA6C, SENP3, SEPTIN4, SERHL2, SERINC1, SERPINA1, SERPINA10, SERPINH1, SERTAD4, SETD1A, SETD2, SETDB1, SF3A3, SF3B1, SF3B2, SF3B4, SFMBT1, SFN, SFTPB, SFTPC, SFXN2, SGSM2, SH2B3, SH3PXD2A, SH3RF1, SHBG, SHC1, SHISA4, SHROOM3, SIDT2, SIN3B, SIPA1, SIRAL1, SIRT1, SIX5, SKA2, SKAP1, SKI, SKIDA1, SLA2, SLC17A1, SLC17A2, SLC17A3, SLC19A2, SLC1A4, SLC20A2, SLC22A1, SLC22A17, SLC22A2, SLC22A3, SLC22A4, SLC22A5, SLC25A26, SLC25A44, SLC26A4, SLC26A6, SLC27A6, SLC2A12, SLC2A6, SLC35A1, SLC35D2, SLC35D4, SLC35F1, SLC35G2, SLC35G6, SLC37A4, SLC39A13, SLC41A1, SLC44A2, SLC45A3, SLC50A1, SLC5A3, SLC68A1, SLC6A4, SLC71A2, SLC9B1, SLC9B2, SLFNL1, SLIT3, SLK, SMAD3, SMAD7, SMARCA4, SMG5, SMG6, SMIM19, SMIM8, SMUG1, SNCAIP, SNF8, SNORC, SNRNP27, SNRNP35, SNRPC, SNRPD2, SNX21, SNX27, SNX32, SORT1, SOX15, SP9, SPAG4, SPATA25, SPATS2L, SPC24, SPECC1L, SPG11, SPI1, SPOCK1, SPPL2C, SPPL3, SPSB2, SPTSSA, SREBF1, SRFBP1, SRM, SRR, SSH2, SSPN, SSR3, SSRP1, SSTR4, ST3GAL4, STAB2, STAC2, STAG1, STARD3, STAT3, STBD1, STH, STKLD1, STN1, STRC, STX19, STX1B, STX4, STXBP5, SUFU, SULT2B1, SUPT4H1, SURF1, SURF2, SURF4, SURF6, SUSD2, SV2A, SWAP70, SYK, SYMPK, SYN3, SYNE2, SYNGR1, SYNPO2L, SYPL2, SYT11, SYT14, TAB1, TACC2, TACR2, TAF1A, TAF5, TAGLN, TAGLN3, TANGO2, TARS2, TAS2R20, TBC1D12, TBC1D32, TBKBP1, TBL3, TBPL1, TBX20, TBX5, TC2N, TCAP, TCF21, TCTA, TDRD10, TDRD15, TDRKH, TEAD3, TEN1, TENT5B, TENT5C, TES, TEX14, TEX2, TFEC, TGFB1, TGFB2, THAP5, THAP9, THBD, THBS3, THOC5, THRB, TIMCC, TIMM17A, TIMM29, TIMM9, TIMP2, TIMP3, TIPARP, TIPE2, TLCD5, TLR2, TLR3, TMED1, TMED10, TMED4, TMEM106B, TMEM116, TMEM150A, TMEM170A, TMEM176A, TMEM183A, TMEM258, TMEM40, TMEM41B, TMEM59, TMEM59L, TMEM79, TMEM88, TMEM91, TMEM9B, TMIE, TMOD4, TMX2, TNFSF12, TNFSF13, TNKS, TNN, TNS1, TOM1L2, TOMM20L, TOMM40, TOP1, TP53BP1, TP53I13, TP53INP2, TPBG, TPMT, TRAF1, TRAF3IP3, TRAFD1, TRAIP, TRARG1, TREX1, TRIM22, TRIM36, TRIM37, TRIM38, TRIM47, TRIM48, TRIM49B, TRIM5, TRIM51, TRIM58, TRIM64C, TRIM65, TRIM73, TRIM8, TRIP4, TRMT61A, TRNP1, TRPC4AP, TSC2, TSEN2, TSPAN14, TSPAN15, TSPOAP1, TSR1, TTC39A, TTLL12, TTLL6, TTN, TUBA8, TUBG1, TUBG2, TUBGCP4, TUFT1, TULP1, TVP23B, TWIST1, TXNDC12, TXNL4B, TXNRD3, TYW5, UBA52, UBA7, UBAP2L, UBE2D3, UBE2Z, UBIAD1, UFL1, UGGT1, UMPS, UNC119B, UNC13D, UNK, UPB1, UQCC1, UROC1, USP19, USP24, USP3, USP34, USP36, USP39, USP4, USP48, USP53, USP54, UST, UTP11, VAMP5, VAMP8, VANGL1, VCL, VDAC2, VEGFA, VEPH1, VEZT, VKORC1, VPS11, VPS37B, VPS45, VPS72, VWF, WBP1L, WBP2, WDR12, WDR5, WDR59, WDR6, WFDC10B, WFDC3, WIPF1, WIPI1, WNT2, WNT3, WNT8A, WNT9B, WT1, WTAP, XCL1, XCL2, XPO1, XPO7, XXYLT1, YEATS4, YIPF2, YLPM1, YRDC, YWHAE, YY1AP1, ZBTB4, ZBTB7B, ZBTB7C, ZC2HC1C, ZC3HC1, ZCCHC10, ZCCHC14, ZDHHC18, ZEB2, ZFHX3, ZFP1, ZFPM1, ZFPM2, ZFYVE1, ZHX3, ZNF239, ZNF292, ZNF322, ZNF335, ZNF367, ZNF408, ZNF410, ZNF414, ZNF451, ZNF469, ZNF474, ZNF589, ZNF598, ZNF629, ZNF639, ZNF646, ZNF652, ZNF653, ZNF664, ZNF668, ZNF768, ZNF827, ZNF831, ZNRD2, ZPBP2, ZPR1, ZSWIM8, ZXDC
